Paper: PMC7934228
Source: Rummagene, which extracts columns of genes from supplementary tables. Genes are given as human symbols even where the study used another organism, and not in the table's order.

Column: 12872_2021_1927_MOESM2_ESM.xlsx-Sheet1-gene_name
Caption: Altogether, 373 P/LP variants were identified in 31 unique genes (Additional file **2**)  Additional file 2. Likely Pathogenic and Pathogenic Variants Identified in the Study Patients
Genes (31): ACTC1, CPT2, DES, DSG2, FHL1, FLNC, GLA, HRAS, JPH2, JUP, LAMP2, LMNA, MAP2K1, MYBPC3, MYH7, MYL2, MYL3, NF1, PLN, PRKAG2, PTPN11, RAF1, RYR2, SCN5A, SHOC2, TNNI3, TNNT2, TPM1, TRPM4, TTN, TTR

Column: 12872_2021_Article_1927.nxml--Gene
Caption: Table **3**  Variant type and classification in genes (> 5 LP/P variants)MYBPC3MYH7TPM1TNNI3JPH2TNNT2RAF1GLA
Genes (8): GLA, JPH2, MYBPC3, MYH7, RAF1, TNNI3, TNNT2, TPM1
